Paper: PMC2816644
Source: Rummagene, which extracts columns of genes from supplementary tables. Genes are given as human symbols even where the study used another organism, and not in the table's order.

Column: 6605450x10.xls-gleadle_CHI_merge-Unnamed_1
Caption: Click here for additional data file
Genes (49): GAPDH PGK1 ENO1 TUBA1B UTP11 MRGBP GPI SHCBP1 CORO1C LRRC42 PFKP MRPS17 MAP7D1 BNIP3 TUBA1C KIF20A SEC61G HILPDA MCTS1 P4HA1 PSMA7 YKT6 TPI1 MAD2L2 SLC25A32 ALDOA PGAM1 CTSV DDIT4 KIF4A TUBB6 CHCHD2 PSRC1 HK2 ANLN MRPL13 ADM ANKRD37 ACOT7 MIF ESRP1 MRPL15 NDRG1 CA9 SLC2A1 VEGFA LDHA SLC16A1 CDKN3

Column: 6605450x7.xls-Table_S2-Head_and_neck_and_Breast_cancer_signatures_ordered_by_C_score
Caption: Click here for additional data file
Genes (275): KCNN3 CBX7 PSMA7 EHD2 UBE2S PTHLH SFN PSMB7 EFCAB11 MYO10 SHMT2 NTMT1 LDLRAD4 KPTN RGS20 CDCP1 GIMAP7 NCOA1 TRMT5 PPARD GNAI1 TPBG TGFA CCNB1 SLCO1B3 E2F7 ARL6IP5 CINP SIGMAR1 F2RL1 RESF1 RAE1 FXYD6 LDLR PRC1 TOX4 PSRC1 PDE4DIP RAN CDCA4 TUBA1B TUBB3 RPL39L IGFBP6 NME1 MAD2L2 CAV2 ENO1 ANGPTL4 LRR1 RAB30 ACOT7 CNIH4 SYNE1 BNC1 UBL3 EIF2S1 CDKN3 MELK CXCL13 IGF1 SACK1B TMEM242 ZBED3 TUBB4B FYRD1 B4GALT2 PPM1J HMOX2 CEP85 ACTN1 HCAR3 GJB5 TACC1 P4HA1 ZSCAN18 PLEKHG5 ISCU PHLDA2 PVR GYPC PBXIP1 FRAT1 SLC25A20 JPT2 PPIL1 NDRG1 KCTD11 CHPT1 PYGL FOSL1 PURB GIMAP1 SOX15 CD200 AURKA TPD52L2 CA12 FBLN5 CDC20 MARK3 PPM1K ZBTB20 SNAPC1 MNAT1 CXCL8 REPIN1 SLC16A1 COL4A6 SYNRG RHOD CELSR2 ARHGAP45 TNFRSF12A FSCN1 PSMB2 GPR34 PRMT5 HILPDA WDHD1 PREX1 POLE2 APBB1IP IKZF1 URGCP TP53INP1 SREK1IP1 PLEKHG3 EXOC5 RAB38 LZIC ATP5MJ MGAT4A BKGD S100A2 PGK1 DCBLD1 RABGAP1L CTSV IQGAP3 GPI RTF2 KCTD12 GMFG SMOX SDC1 EGLN3 CD302 CFAP251 CARHSP1 ICAM2 FRZB LDHA CDH3 FAS DST PTTG1 RRAS2 ANKRD44 IGF2BP2 MRGBP RCOR1 NCF4 HAS3 SLIRP NEDD8 DLGAP5 MYO1E ABITRAM VDAC1 MIMS1 VAPB PHLDB2 ST6GAL1 KRT17 ENPP2 P2RY8 KIF2C PRR11 LY6K NUDT14 WDFY4 STAMBPL1 COA8 TPI1 MTFP1 SELPLG FER DOLPP1 ALDOA VCAM1 PGAM1 GIMAP4 UPP1 P4HA2 WAS KIF23 RGS5 GIMAP6 GLMN PAQR4 BCL2 CELF2 FRMD4A CX3CR1 SLC35E2B BNIP3 ITM2A CA9 VANGL1 SPATA13 ARHGEF6 BICD2 NUF2 CENPN SH3BP5 PFKFB4 DUSP7 NFATC2 GAPDH RAI2 SLC2A1 LPAR3 FAM107A PLEK2 SKA2 PPP4R1 CDC25C MRPL28 DPM2 MIF LRRC8A HK2 GJB3 ANKRD9 CAV1 FYN MEF2C TK1 EPC1 PLCL2 CXXC5 SNRPF FBXL14 HPRT1 S100A3 IPPK GSDME SIVA1 WIPF1 PARM1 XPO5 PEX14 PGF HOMER1 MRPS17 FLI1 MAP3K20 NPM1 UBE2C KIF4A SATB1 CSF2RB ANLN SLC6A8 VEGFA TNS4 FAHD1 INPP4A TMT1A RAB22A PTGFRN TUBB6 ZDHHC9 FLNB

Column: 6605450x7.xls-Table_S2-Unnamed_6
Caption: Click here for additional data file
Genes (18): ERO1A FEM1B VEGFA SPOCK2 CTTN CORO1C MAP4K4 PBX1 HUS1 HMGA2 KLF10 MED21 CRLF3 CLEC2D BNIP3 PTHLH KLF7 PCM1

Column: 6605450x7.xls-Table_S2-Unnamed_10
Caption: Click here for additional data file
Genes (32): JAG1 CAV1 DSC3 ALDH4A1 NDRG1 STAT5B CHMP7 BHLHE40 PGK1 DSG3 FABP5 LAD1 ELL2 PDLIM7 CD44 HK2 DYRK1A FUCA1 PIKFYVE NEFL TUSC2 SLC2A1 SERPINB5 VEGFA DDX23 RBMX SLC35E2B CDH3 PLK2 CAV2 PGRMC1 LETMD1

Column: 6605450x7.xls-Table_S2-Unnamed_15
Caption: Click here for additional data file
Genes (145): FLT1 IDH2 SPCS3 RCOR3 TTC14 JADE2 MUSTN1 KLHL5 RAB5IF HMMR MAD2L1 PBX1 PSMA7 CDC20 KIF18A CACNA1D TMEM208 PGM5 MAP1LC3B CLASP2 DDIT4 PFKP CKS2 PSMA1 NEIL1 ENO1 PTPRB PCMT1 AMD1 SLC16A3 POP7 ADCY4 CDKN3 FBLIM1 SORBS2 KIF20A POGZ BNIP3 UBE2S CLEC3B SMARCA2 SNRPD1 KCMF1 TRIP13 PTTG1 KCTD3 ESM1 BTRC PSMD14 CIRBP CDH5 MRPL17 PBK GAPDH NFIX PGK1 TPI1 CCDC167 NEK6 C2CD5 RRM2 SEPHS1 CMC2 VEGFA IL6ST RGL2 AK3 MLPH UBE2C SOD2 KDELR3 SLC2A1 RHOJ SCGB3A1 AURKA POU5F1 S100A9 SPTBN1 CDC6 SCUBE2 SLC25A12 AQP1 SCRT2 SKA3 UPP1 CPT1B NUS1 MAGI1 OSER1 LSM4 PSMG1 PCSK6 SLC7A5 PSMA3 ANKRD37 DCAF8 LDHA COX7B GUK1 ATP11B PSMD10 PIGM RBM5 PSMD7 ADM PRELID1 PILRB DISP1 TEK NPM1 MYO15B P4HA1 SS18L1 MCUR1 CEP55 CENPI NCOA1 FTH1 PIK3R1 RASIP1 PGAM1 USP34 STK36 TIE1 CSE1L NDC80 CRTC3 PRDX4 BMI1 IL17RD TARBP1 ITPKB MRTFB CENPN KYNU NISCH EIF4EBP1 CYBRD1 FUCA2 MCM10 RALGAPA1 CDC25C DERL1 KLHL7 TGOLN2

Column: 6605450x7.xls-Table_S2-Unnamed_19
Caption: Click here for additional data file
Genes (32): N4BP2L2 CHCHD2 RBM5 PTP4A1 POP7 XPC EPB41L2 CXCL12 PGK1 MRPS17 MTFR1 TSC1 TASOR ZBTB20 TIMM23 MARF1 AKAP13 N4BP2L1 PGAM1 UBE2A NDUFA6 NSDHL MRPS15 ALDOA DERL1 TPI1 RAB5IF BNIP3 GAPDH FLRT2 PDIA6 TCF4

Column: 6605450x7.xls-Table_S2-Unnamed_24
Caption: Click here for additional data file
Genes (47): PSMD1 MAPK1 HCCS GAPDH ATG5 TKT PSMA2 KPNA2 MCTS1 TFRC MOB1A BAZ2B MTCH2 NUP155 SSR1 PRDX4 SEC61G DDT ALG13 ENY2 PSMB5 RANBP1 MRPS17 SF3B5 TMEM70 POGZ PSMB2 USP34 PDIA6 SMARCC2 CHCHD2 ENO1 SLC16A3 ZNF573 TRA2A MTFR1 CORO1C PGK1 MED8 MRPL15 BPNT2 RAN ATP5MC3 CLK1 PGAM1 TPI1 ACP1
